Paper: PMC3810338
Gene lists read by software from the paper's tables and supplementary files (Rummagene). Names were converted to human gene symbols, whatever the organism studied; row order is not kept.

Column: nucl-4-298.nxml--NCBI_Gene_Symbol
Caption: names; for clarity this review will employ the “generally used” protein names indicated in **Table 1**  Table 1. Human LEM-domain gene and protein nomenclatureLEMD1LEMD2LEMD3LEMD4LEMD5LEMD6LEMD7
Genes (7): TMPO ANKLE2 LEMD1 LEMD3 EMD LEMD2 ANKLE1

Column: nucl-4-298.nxml--HGNC_Gene_Symbol_name
Caption: names; for clarity this review will employ the “generally used” protein names indicated in **Table 1**  Table 1. Human LEM-domain gene and protein nomenclatureLEMD1LEMD2LEMD3LEMD4LEMD5LEMD6LEMD7
Genes (5): ANKLE1 LEMD1 LEMD2 ANKLE2 LEMD3
